Paper: PMC5369006
Gene lists read by software from the paper's tables and supplementary files (Rummagene). Names were converted to human gene symbols, whatever the organism studied; row order is not kept.

Column: 12859_2017_1603_MOESM4_ESM.xls-KEGG_proteins-Name
Caption: small autophagy network of P. anserina of the KEGG database [16] (see Additional file **4**)  P. anserina autophagy pathway from KEGG. List of all proteins and interactions for the autophagy pathway in P. anserina provided by the KEGG database. The identifiers for P. anserina proteins are either KEGG accession numbers (PODANSxxx) or were adopted from the P. anserina genome database (Pa_xx_xx). (XLS 37 kb)
Genes (12): ATG12, RB1CC1, PIK3R4, ATG10, ATG13, PIK3C3, ARMC3, BECN1, ATG5, ULK1, ATG7, ATG3

Column: 12859_2017_1603_MOESM4_ESM.xls-KEGG_interactions-Name_A
Genes (8): RB1CC1, ATG13, ULK1, ATG12, PIK3C3, ATG7, ATG10, BECN1

Column: 12859_2017_1603_MOESM4_ESM.xls-KEGG_interactions-Name_B
Genes (9): ATG3, ULK1, PIK3R4, ARMC3, ATG10, ATG7, ATG5, PIK3C3, ATG13

Column: 12859_2017_1603_MOESM6_ESM.xls-Yeast_interactions-Name_B
Caption: the initial protein list. Analogously, we found 313 interactions for yeast (see Additional file **6**)  Lists of reference proteins and interactions. The file contains each protein and interaction from both reference species, which initially had been used for network prediction. UniProt accession numbers were used as identifiers for proteins of yeast and human. (XLS 133 kb)
Genes (43): SEC24B, DNPEP, MLST8, UVRAG, ATG13, TRAPPC8, ATG7, TRAPPC6A, COG2, NPR2, PIK3R4, WIPI1, VCP, NPR3, FUT2, ARF1, CCZ1, PIK3C3, TRAPPC1, COG3, ATG5, RPTOR, ARF4, TRAPPC4, ULK1, ATG3, RRAGC, TRAPPC5, MMP8, COG4, LEMD3, PREB, ARMC3, WDR59, SNX4, BECN1, ATG12, TRAPPC2, SEC13, ATG10, RB1CC1, TRAPPC3, RAB1A

Column: 12859_2017_1603_MOESM6_ESM.xls-Human_proteins-Name
Genes (147): MAP1B, UVRAG, GATA4, TLK2, CASP1, MAPT, ARSB, EPG5, STK11, ATG13, STX17, RRAGC, OPTN, ULK3, SUPT5H, LARP1, SRPX, ATG9B, BAD, ATG7, HAP1, RASIP1, PCM1, HDAC6, RRAGD, OFD1, WDR45, HIPK2, TFEB, PINK1, IFT88, TBK1, DRAM1, GPSM1, ATG2A, ATG4C, WDFY3, ATG5, ATG2B, KEAP1, MFN2, CLN3, IFT20, EPM2A, PRKAG2, WAC, SIK2, MAP1S, HERC1, RAB24, VMP1, NRBF2, HLA-DRB5, LRRK2, MTCL2, DEPP1, ABL2, COPB1, WDR45B, NPC1, XBP1, RAB1B, MT3, RNF41, DAPK3, TPCN2, DRAM2, HLA-DRB3, ABL1, ATG12, BECN1, CISD2, WASHC1, BNIP1, VAMP8, AKT1, ACBD5, FBXO7, DAPK2, BCL2, FOXO1, SESN2, IRGM, SCOC, WDR6, HLA-DPA1, NRBP2, GPRASP1, ATG3, DCN, RGS19, RPTOR, MTMR8, LZTS1, ULK2, NLRP6, GOPC, EVA1A, ATG4A, RAB12, CDKN2A, WIPI1, WIPI2, ULK1, ATG9A, RNF5, FBXL2, SVIP, NR1D1, QSOX1, ANXA7, BECN2, NBR1, HLA-DPB1, HLA-DRB4, KAT8, RRAGB, ATG10, MTCL3, LIX1, PIK3R2, DAPK1, BNIP3, PIM2, MTCL1, STAT3, MTDH, CDK5, KIF25, HLA-DQB2, LAMP1, FEZ1, VPS35, RAB1A, ERN1, EI24, VMA21, MTOR, PARK7, ATG4D, RAB23, SLC26A3, ARSA, FYCO1, VPS51, RRAGA, ATG4B

Column: 12859_2017_1603_MOESM6_ESM.xls-Human_interactions-Name_A
Genes (86): ATG5, AKT1, ARSA, OPTN, BECN2, GPSM1, ANXA7, STAT3, SCOC, HAP1, WAC, PINK1, TBK1, ATG7, BCL2, RRAGD, WDR6, ATG2B, RRAGC, ATG2A, PARK7, FYCO1, STX17, PCM1, MTOR, SVIP, RAB12, STK11, ATG4A, MTCL1, ULK1, DAPK1, BAD, BNIP3, NR1D1, HDAC6, VPS35, WASHC1, EPM2A, ATG9A, NBR1, DAPK3, UVRAG, ULK2, FEZ1, VAMP8, BECN1, COPB1, ERN1, VMA21, RRAGA, TPCN2, DAPK2, MAPT, SLC26A3, LARP1, ATG12, WIPI1, HLA-DPB1, RNF5, CASP1, KAT8, PIK3R2, HIPK2, CDK5, RAB1A, ABL1, MFN2, ATG10, XBP1, RNF41, SIK2, RRAGB, ATG4B, OFD1, ATG4D, GOPC, MAP1B, RPTOR, NRBF2, TLK2, SESN2, ABL2, LRRK2, KEAP1, MAP1S

Column: 12859_2017_1603_MOESM6_ESM.xls-Human_interactions-Name_B
Genes (82): ATG4B, RNF41, ULK2, CLN3, SCOC, ATG12, RAB1A, ATG7, RRAGB, VPS35, MTOR, RPTOR, BECN1, EPM2A, FBXO7, OFD1, WAC, ERN1, SESN2, NBR1, TLK2, DAPK3, HAP1, TPCN2, KEAP1, RNF5, HLA-DPA1, HIPK2, ATG9A, PCM1, CDK5, WDFY3, WASHC1, PARK7, BCL2, WIPI2, GPRASP1, GOPC, NR1D1, MAP1B, STX17, LRRK2, CASP1, FOXO1, UVRAG, PIM2, ARSA, HDAC6, ULK1, QSOX1, FEZ1, ATG2A, STAT3, ATG3, ABL2, CDKN2A, OPTN, RRAGC, DAPK1, ATG5, MAPT, ATG13, TBK1, BNIP3, XBP1, LAMP1, SLC26A3, STK11, DAPK2, HLA-DRB5, MTCL1, RRAGD, COPB1, NRBF2, AKT1, ABL1, PINK1, MFN2, GPSM1, KAT8, RRAGA, CISD2
